Paper: PMC12167064
Gene lists read by software from the paper's tables and supplementary files (Rummagene). Names were converted to human gene symbols, whatever the organism studied; row order is not kept.

Column: mmc1.docx-0-Gene
Genes (36): SAR1B LRP6 APOB CYP7A1 ABCG8 LPL CREB3L3 APOC2 LIPI LIPA PNPLA2 LIPC MTTP LCAT LDLRAP1 GPIHBP1 PLTP APOA1 APOA5 GALNT2 SCARB1 PCSK9 APOA4 GCKR ABCA1 ANGPTL3 ABCG5 GPD1 LDLR APOC3 ZHX3 LMF1 LIPG MYLIP CETP CYP27A1
